Gene lists read by software from the paper's tables and supplementary files (Rummagene). Names were converted to human gene symbols, whatever the organism studied; row order is not kept.

Genes (1092): SENP7 PNPLA7 FBXO32 ITPRIP ZNFX1 SEC16A MYLIP EFHB TTC24 CEP350 ELFN2 ZNF217 APOBEC3H SH3RF1 MYCBP2 ZNF436 DBF4B RASGRP1 NRP1 SPOPL ARID4B C2CD2L CD1C ZNF800 CATSPERG IL7R TYK2 IKZF2 KAT6A AKAP9 SYNGR4 ZNF442 OGFRL1 PANX1 CTSH SNCAIP ATM TRIM22 ARRDC3 MIMS2 TRAF1 ITPKB NRIP1 OLFML2A MYO1C KIF13B TP73 SIAE ZCCHC3 ICAM2 AOPEP FGD6 CDC42EP4 SMAD3 NEIL1 SEC24B TOP6BL TMOD2 H2BC11 INTS6 PARP10 RIPOR1 MSRB3 AMD1 FAM241A BRWD1 PPP2R3A NT5C2 SUSD4 CARD11 KLC2 TAF4 STK38 B2M UBA7 RAB34 DDX17 KMT2E MINDY1 CEP295 PIK3CD FAM161B DLG5 USP51 UBE2E2 NT5C3B MLF1 HMCES ELF1 AKAP17A SLC9A7 TNNT3 SCAPER MYLK EFCAB8 LMO1 CD3D ZC3H6 DNAAF4 MEF2A FOSB ZNF736 IL16 GHDC NFKBID CD79B CRLF3 ABHD17B SAT2 ATOSA TREML2 HBS1L ZBTB18 ZNF107 THSD7A BOD1L1 MAP7D2 KDM4B CLN8 SMARCA4 FAM167A SNX25 FRAT2 CCDC88B CD200 MGAT4B CCDC107 PRDM8 SYNE3 SPRY1 HIC1 MZB1 MYO18A TCAF1 KIAA2012 FOXN3 CCM2 GPR141 RUFY3 CXCR4 TAF8 ZNF329 GRK2 REXO2 IGF2R SNTA1 TIMP3 IFI16 TAGAP SREBF1 RAG2 TIAM2 COL6A2 PIK3CA PTGDR AKT3 ARHGAP29 SLC9A9 TLE2 PPP1R16B H2BC5 ZCCHC14 PREX1 CEP135 LBH RFC3 SH2B3 SERINC3 CETP CYTIP GLCCI1 ABCA5 DDIT4 LKAAEAR1 DOCK1 GPR146 RELL1 BICRAL KAT2B ANKRD13D APOL2 MT-CYB CATSPERZ PPP1R18 LAMC1 CREM LXN EPHX1 DTNBP1 CDKN1C RUNX1 PCF11 GOLGA3 IRF4 DOK3 LILRA2 RASSF3 CNR2 PCDHGC5 PDSS1 PAIP2 HIPK1 MBNL1 RNF145 SNX29 SPACA6 AP3M2 HMBOX1 CSRNP1 NGFR PACSIN1 APOD HHEX TRAF3IP2 CASP7 AMMECR1 YPEL4 MPZL1 TSC22D1 ZBTB14 TOR1AIP1 ELK4 PRKACA BICD2 EVA1B ELK3 RRBP1 CDKN1B FAM110A SATB1 ROBO2 SLC1A5 L3MBTL3 SELENOP CBX7 NR4A2 AP5Z1 RGL1 PGGHG SYNE1 ZNF91 PARD3 VOPP1 PARP14 IPCEF1 TFDP2 CARMIL1 CASKIN2 GAB3 CHD6 TPM2 GABPB1 SFPQ VAMP5 CDKL2 LRRC70 MINDY4 OTUD1 PARD6B TXNIP ZNF154 DYRK2 ASXL1 KLF12 GNG5 DYRK3 TSC22D3 CREBBP SNN SYPL1 EZR RCSD1 ZBTB47 ZNF292 HPS4 ZSWIM8 SYNM COXFA4 MFSD8 USP2 DMPK CHD2 E2F2 CYB5R1 PATJ HDAC5 FMO5 ACOT9 ZAP70 CEMIP2 HSBP1L1 CISH USP53 CDCA7L SLC25A37 CRY1 LFNG KLHDC1 RUBCNL IGSF8 ZDHHC1 KRABD2 NUDT11 CRYBG1 SPOCK2 RTL5 TCP11L2 ZC3H13 AIRIM TSGA10IP DIAPH2 TGM2 LAT2 NIPBL ZNF608 IKZF1 PFKFB4 GADD45G NTNG2 PARP1 PROM1 TM7SF2 TRIB2 DBI DEPP1 ATP1B3 TRPS1 KCNA3 ST8SIA4 ASH1L PLEKHM1 PHYH CCDC112 CLIC4 DNAJB13 BEND5 PPP3CC SERPINF1 ZDBF2 APBB1IP RASSF5 H1-0 HIVEP1 LAX1 ATP8A1 TTC23L ZNF75D JAK1 SAMD9 KCNG2 LEF1 TNFRSF6B SLC4A7 ZBTB44 YTHDC1 VPREB3 RAB15 ATXN1 GRAP TUBB2B ZFYVE16 PRKACB PALM2AKAP2 ZBTB10 CNIH2 CAV1 CCNG2 PIK3R1 BRSK1 ATP10D HERC6 TRA2B DIPK1A IRAK1BP1 CYFIP2 H2AJ TTYH3 OSCP1 FER RNF150 ZNF14 KAT6B DOCK10 RAPGEF5 ACMSD TRERF1 CD53 KLHL24 KCNE3 DENND4A ABLIM1 GRAMD1B AKT2 TCF7 TXNDC16 GPBAR1 TNKS2 FAIM MAP1A DERL3 TNFRSF14 PSD3 HELLS C1QTNF1 SLC15A2 TMEM123 NFAT5 TOB1 MSRA PELI3 GUCY1A1 FOXJ3 PSAT1 YPEL3 GLRB WDFY3 DCP2 TMEM86A EPM2AIP1 AHDC1 ST3GAL1 NRG2 TBXA2R KIF3B SPATA6 CD81 MT-ND4 FMR1 CLK1 DCK RABEP2 DUSP14 ABCG1 STX3 MAN2A1 RARA TCF3 RAB37 SAMD4A WIF1 TRPV2 ITM2C KIAA0040 SUCNR1 ZMYND12 BCR AKAP12 CPNE2 VASH1 ZFX CGN TAPT1 MAP3K3 ADCY6 HBP1 DPEP1 SNX2 GAB2 CPM DNMT1 GUCY1B1 WIPF1 MILR1 PKN2 LUC7L3 DNTT RAB40AL GADD45A HSPA4L SOCS2 CREBRF INPP5F CALCOCO2 DYNC2H1 EIF2AK3 SH3BP5 NFIA MEX3C CPAP TGIF1 MT-ND5 SBF1 POLH BAMBI HEBP2 KLF3 UBE2J1 BST1 GPRIN3 ZRANB1 KMT2C MNS1 SCN9A KCNJ2 TMLHE PEAK1 SLITRK5 APPL2 STK32C CCDC121 TMEM243 MEF2D ITGB1BP2 ANKRD26 SASH3 TERF2 KEL GPR155 GDF11 RSRP1 PHIP EPC1 UTRN ARHGEF7 UBALD2 BMAL1 DOK4 RAG1 ID2 TSPAN12 WDR26 PNPLA8 CA11 CARHSP1 BTBD7 HRK CD34 TMCC1 SCML4 IER5L ANKRD44 PNMA1 TTF1 TES ZNF821 TRIM44 SYMPK TLE1 RB1CC1 CIRSR NCOA3 PLS3 CIRBP MST1R EFCC1 MT-ND6 ZIK1 SUN2 IFT74 GAB1 HIP1R NDE1 ANK1 GDAP2 GOLGA4 PMAIP1 CACNB3 YPEL1 ZBTB37 NCK2 RBM38 RGS9 NRXN2 MORC4 ADGRG1 PAX5 DGKD WDR35 GRIN1 MROH8 CMTM8 EPC2 MAML3 BTG3 TRAF3IP3 ATRX MMP11 BTBD3 H2AC21 LMO7 TANC1 FRMD6 COQ10B RASA1 NOD1 SLC16A2 SYNE2 MAP10 ANGPT2 LSR SLC31A2 MAP1LC3B CDKL1 IFNAR1 SOX4 LNPEP MCTP2 ZKSCAN8 JUP RALGAPA2 PIK3AP1 BDP1 TRANK1 CDK5R1 RAPGEF1 WASHC4 LMO4 DAGLB MYO6 HSD17B11 UBE2L5 DIPK2A UBALD1 CD74 CCL4L1 HECA RSPH9 MAP9 MEF2C PARP4 INPP4A CRAT NPM3 H2AC6 VPS37B PDE7B LEMD3 PER2 SMAD1 TFPI RNPC3 JMJD1C ZNF597 ADGRL2 YBX3 GCSAM PNISR LMBRD1 TSPAN33 GFI1 TOGARAM1 CIC SETD7 ARHGAP23 PLK2 FBXO31 RAB9A EPB41L2 TMEM131L MYADM KIF18A TTC7A MPPED2 AFDN ZNF484 PDE4D TSPYL5 TIE1 PLXNC1 ADAM17 PSEN2 PTP4A3 N4BP2 KLHL18 PBXIP1 TYW2 H1-10 WASF2 ABCD2 CMTM6 BLK KDM1B RPGR KIF13A HDAC7 B3GNT2 KLHL6 TNFRSF21 SPTAN1 SPAG1 INPP4B SSBP2 FNBP1L KDM4C TBKBP1 ITM2B ZC2HC1A RICTOR TOP2B TNK2 GPR22 MALT1 BEX4 MIER3 ESCO1 CCDC24 CGRRF1 SEC61A2 ARID5B ZDHHC18 RFX3 RIGI C12orf75 WHAMM PTK2B RAP2B IFIT1 XBP1 HSPB1 PLA2G6 MXI1 CD69 ESR1 CARMIL2 BRD2 MAPK8IP3 FBXW7 RGS19 IGFBP7 MND1 MAVS CD72 UNC79 ID1 DNAI4 ACSS1 ATPSCKMT LRRC24 ARL4A GFOD1 ANKRD11 IFFO2 MAML2 FYN ORC6 TCF4 RRM2B SLC8B1 TNRC6B PTPN13 ARID5A ID3 PPP1R10 FOXO1 IFI27L1 BCL2L1 PHF1 CNST TSPAN14 ACSL4 N4BP3 HHIP INKA1 PBX1 PRP4K LPGAT1 PLEKHM3 ANKRD28 GCC2 NEIL3 PLEKHA1 HELZ2 PYGM SPINK2 CGNL1 CALML6 ELF3 ARPP21 CLK4 C20orf96 MARCKSL1 MDM2 CD3G HIPK3 ADGRE5 TRIP11 SLC35E3 TBC1D24 AHCYL2 PLCG1 MLXIP PPP1R15B LBR P2RY8 PSIP1 UHRF2 ATAD2B RTN2 NUAK2 PARP11 LAMA3 LYSMD1 MTSS1 AP4B1 GP9 FSCN1 NCAPD3 CACNA1A LTBP3 ADRB2 SLC12A6 HEXIM2 EIF4A2 ZSCAN31 ZNF518A AIRE MOCOS CMTM7 PHC3 EIF2B2 GABARAPL1 BCLAF3 H6PD CTNNAL1 TMEM63B TLE4 IFIT3 NFIX KIF16B VEZF1 ERG CEP290 ITPR1 LPAR6 DPF1 ADGRG6 IFT70A PLA2G15 SH3BGRL3 USPL1 MRC1 ZNF841 LHPP ENC1 NR1D1 MKNK2 NECAP1 MGMT GPRASP1 TTC13 SSTR2 PRKD2 STX7 GALNT10 ERO1B ARL10 ZNF677 MT-ND4L MED13L YPEL5 ALAS1 SDC4 TNS1 PC DBN1 ZMAT1 ARHGEF12 TAF3 MAGI2 BLNK TMCC2 SH3TC1 IFIT2 SREK1 MT-ND1 JMY CCDC174 FAM184B SESN1 BRCA1 IL15 ABCA1 CYLD NR3C1 CTNNBL1 CYB5D2 HERC5 PCED1A SLC27A3 RFESD BMPR2 CASC3 MAN1A1 HS3ST1 ADGRL1 SP4 TRAM1 LIPT2 PLCXD1 TRIM38 H2BC9 RETREG1 ZMIZ1 HERC1 ZNF20 POU2F1 LYSMD4 ROCK1 PLXNB2 GNB5 RABGAP1L SECISBP2 KIF25 ADARB1 ETV2 INPP5D PRKCB REV3L ARL5B TRIM23 MYB OSER1 ABTB1 SYTL2 MGAT4A AK1 ZBTB1 FEM1C FCHO2 ZNF680 ZFP36L1 TCF7L2 SAMD15 ZFP30 APOA1 LTB PRKCE VPREB1 TMEM156 TXNDC11 ZNF367 LDLRAD4 CCDC136 PARD6A USP30 PCNX1 ZEB1 CHD9 HEXIM1 MFGE8 RSAD2 SYK MVP TENT4B PYHIN1 MSL2 GPR137C AKIRIN2 BTG2 ABCG2 SORBS3 CARF CDK19 SMCO4 KLF2 MCF2L JUND PNRC1 RTP4 DYNLRB2 RAB33B ARAP2 NPC1 MSI2 USP22 SDE2 AGER DNAJB4 IRF5 PGM2L1 EVL CHD7 NFKBIZ MAP4K4 AUTS2 TENT5C ARHGAP21 CGAS CEP131 POLQ HCST SETD1B HVCN1 SH3GLB2 LZTFL1 TNFRSF10D DUSP6 MPP1 KLHL28 AIM2 KLF10 EAF2 LIMCH1 DPP9 TSSK4 ARID4A CD22 MYO15B PDE4B DEDD2 SKI ARHGEF17 TUBA8 STK35 CCDC186 BTG1 VPS53 FOXP1 RASSF4 LRIG1 PMEPA1 MFSD6 GLS2 SIAH2 H2BC18 HBB CFAP73 N4BP2L1 SOCS1 CEP112 NBAS CYSLTR1 IRAG2 DUSP10 NLRC5 SUSD6 ERGIC1 NIPSNAP3B TARS3 FOXP4 ZNF879 SHISA5 RAPGEF2 ST3GAL5 PLIN3 TADA2B GNG11 SGPL1 BTN3A1 PTPN1 ABI2 CARS1 HTR2A CHST15 LIG4 HIVEP2 ZNF827 CCDC167 DISP1 S1PR1 HR PDLIM2 TMEM71 CERK TGFBR2 TBC1D17 ITGA6 CASP10 CD19 BAZ2A BACH2 NR1D2 USP44 MGA SH2D3C ZNF407 DNAJC27 DPAGT1 BAZ2B PLCL2 RNASET2 HNRNPH1 SPTY2D1 TRAF4 SAMD8 CTDP1 SUN1 KAZN LIMD2 KBTBD11 SLC60A2 AURKC SYVN1 BIRC2 TPST1 MTA3 IER2 SCHIP1 MOB1B FBXO8 TULP2 JUNB
Column: media-2.xlsx-CD34-Unnamed_34
Caption: gene expression profile as identified by the FindAllMarkers function in Seurat (Figure 2C and **Supp. Table 2**)

Genes (158): MARVELD2 BEX3 RFLNB CYB5D2 RAN CENPX PLXNC1 PPIB MST1R RUNX2 GIPC2 FAM114A1 RRM1 CLU CTHRC1 ANGPT2 PSMB8 TSPAN13 NUCB2 RNASEH2B VAMP5 UNC79 FGFR1OP2 ASPM NOVA1 H3C15 MGST1 FAM3B LAMA3 SLC29A1 RPL32 CTSW RFC4 ACACB KTI12 BEX1 TUBA1B SLC9A7 CDK2AP1 PLAC8 ACMSD ITGA4 EEF1A1 CPA3 MYC SERINC3 PYGM CEP70 PLIN3 SH3YL1 GSN LKAAEAR1 NPM3 ITGB3BP ARHGAP22 RPL3 KIF20A LIAT1 C1QBP AURKB MCM2 CDC45 ARHGAP27 ZNF16 RNF150 HMGN5 TTC23L WIF1 RAD51 CTSC TUBB COL6A2 DNAI4 H1-3 NNAT NGLY1 SLC39A3 LGALS1 GRID2 AURKC SYPL1 SH3KBP1 CARF SPIN4 RANBP1 GSTM3 FAM184B RAB27A ADGRG1 AKT2 SPOCK2 PRSS57 H1-4 CDCA8 MCM3 JAKMIP1 LRCH2 VAMP8 MSRB3 BGN SEC61B TCF4 PRKDC IFNAR1 TLCD5 ZSCAN31 SLC25A5 MCM6 GPR137C ST6GALNAC4 DLK1 IGFBP6 IFITM10 LSP1 CD81 RPS5 TUBA1A DNMT1 ZNF503 IL3RA HP1BP3 HOXA7 H2BC9 NR4A1 IFIT5 TCEAL7 SPCS3 MIF H2AZ2 HMGA1 IL18BP DCTPP1 SUZ12 SDC1 TOP2A CTNNAL1 LAIR1 TMPO SLC14A1 TCEAL5 SMARCA1 IRF8 LTBP4 CBLN2 IQCN OSBPL5 EEF1B2 RPL10A ZNF521 RAD21 ISG15 SUCNR1 PMP22 PPA1 DEPDC1B DSG2 ACTG1 CGNL1
Column: media-2.xlsx-CD34-Unnamed_38
Caption: gene expression profile as identified by the FindAllMarkers function in Seurat (Figure 2C and **Supp. Table 2**)

Genes (509): SATB1 RNF150 KIF11 BACH2 NPC1 PTP4A3 PSMA7 PAIP2 ZNF704 DBI TBKBP1 SPRY1 TRAM1 SLC4A7 AAR2 WDR5B CENPF MGAT4B CCNA2 PPP2R3A RNF145 DLGAP5 MCM4 SAP25 DEPDC1B MIS18BP1 PNMA1 LMO1 ENC1 PIMREG TPX2 ATAD5 SIAE TOP6BL MCM7 SYMPK ASXL1 CATSPERZ ARHGEF7 CLIP1 SKI PARPBP MYRIP B3GAT2 MCM3 RAB9A ID3 UST TK1 SMC2 NCAPD2 NSD2 KLF12 CCND3 BOD1L1 EMC9 DBF4B HMGA1 HHIP PCNA APBB2 DNTT IL1RAP ADGRG6 STK32C GADD45A NCAPG MPPED2 IL17RE PPM1N LPGAT1 DNAAF4 ATAD2 ZNF367 CXCR4 PSMB8 CD79B ASF1B MKI67 PIK3CD FANCI IFI27L1 DMPK TUBA1C DYNC2I2 GMNN E2F8 ARID5A TOB1 ZNF597 CEP55 ITGB3BP IFT70A TRAF3IP2 ESCO2 PHYH MAP7D2 RNASEH2A GRK2 CEP70 LRIG1 KCNG2 H2AZ2 RAD21 SMC3 PLIN3 GPRASP1 TLE4 MT-CYB PSME2 SLC29A1 INKA1 CAV1 ARID4A TRIM68 DPEP1 ADGRL1 H2AZ1 AHDC1 CALM1 H1-4 ARHGAP21 DNAJC9 KIF2C HIVEP2 TPM2 CDC45 ABCG1 SHANK3 TOP2B CDC6 TUFT1 CTCF KCNE3 CENPA KNL1 S1PR1 ZMYND12 MARCKSL1 IL7R ERGIC1 PRR11 GSTM3 CDKN1B BTBD7 RGS9 ANP32E MT-ND4 LIAT1 HSPA8 PLCB1 CNTLN CCNE2 HMGB3 C1QBP MBNL2 DYRK3 CENPX HP1BP3 BUB1 TSGA10IP CDC25C WDR76 FKBP4 CCDC167 CENPM HMGB1 TYW2 GPR68 IL4R SMC6 ORC6 DEK FAT4 PKMYT1 CALM3 CCNF PALM2AKAP2 NBAS RASGRP1 PGBD4 RFC3 TTC7A FOXO1 DEPDC1 GNG5 SHCBP1 DNAJC27 KIF15 LRR1 FCHSD1 FAM219A VEGFB HCRT NNAT ATAD2B TTYH3 MSRB3 FKBP2 CDKN2C DHDDS CALM2 ZBTB37 SMARCA4 UBALD2 SUCNR1 HNRNPA2B1 OSER1 CDKN2D CD69 LEF1 SORL1 ARHGEF39 CIC TP73 YPEL5 NIPBL CD81 ST3GAL5 KCNA6 PELI3 MFHAS1 PSTPIP2 MNS1 H2AJ SH3BP5 LGALS3BP PRKACB KCNAB3 ATP1B3 CHAF1A CDKN3 RAD51AP1 RAD51 PLCG1 TROAP CHST15 HNRNPA1 PLK1 PIGO SMC4 DEPP1 ID1 KEL LBR E2F2 ELFN2 CSPP1 WASF2 CHST7 PPP1R16B TARS3 DPF1 SLC25A5 SNX2 EGFL7 SYNM CCNB2 LMNB1 STMN1 EZH2 UHRF1 NUF2 FRMD6 ARHGAP29 RPA3 TBXA2R CENPE CLSPN TCF3 NECAB1 MCM6 VPREB3 SMCO4 ZNF329 ITPRIP PRKCE ABCD2 TP53I11 RIPOR1 SLC27A3 CDC42EP4 UBE2L5 PSIP1 CALML6 CBX4 LMNB2 CDK5RAP2 CARS1 PIF1 CDK2AP1 CKAP2 ARPP21 MYBL2 CYSLTR1 CD79A RDM1 LSR GRIN1 TRIM59 MTA3 DBF4 SORBS3 SEC24B GTSE1 SREBF1 ERCC6L BTBD3 CDC20 TNK2 HES6 GALNT10 HERC6 PSAT1 CEP295 RAG2 GAS2L3 TMOD2 KIFC1 LYSMD1 MELK CAGE1 SPTAN1 TUBA1B TOP2A TXNDC11 CIT ZNF436 CAMK1D NT5DC2 SPAG5 CNTRL MORC4 ADGRG1 NRM EIF2B2 GTF3C4 RELL1 MIF ECT2 STAC KIF20B PPP1R37 EAF2 AK1 TXNIP BIRC5 BDP1 CXXC5 KLF2 TPR RAG1 JPT1 ZDHHC1 ZNF20 CEP135 OSBPL5 MT-ND5 NEK2 NDC80 RRM1 BRCA2 H1-3 GLCCI1 ITPKB H2BC18 BCL2L1 GFI1 PSMB9 SECISBP2L DNM3 E2F7 AKAP12 SMTN SYPL1 MINDY4 MT1M ADI1 DNMT1 AURKB ABTB1 PARP1 BARD1 APBB1IP ABHD17B BUB3 DIAPH3 SFPQ RRM2 DTNBP1 ITGA6 UBE2S FBXO5 UHRF2 MFGE8 SUZ12 APPL2 SYVN1 ARHGAP11A NUDT11 DCTPP1 HMMR SYNE2 FAM110A CCDC174 BRCA1 PIDD1 LAMA3 VPREB1 CDCA3 RNASEH2B SAMD4A TUBA4A CASC3 RAN ZWINT FMR1 NEIL3 SYTL2 CARMIL2 PTTG1 HR CCNB1 AMMECR1 SNCAIP CFAP73 MDM2 SLC35E3 HMGN5 KIF18B MCM10 KPNA2 TYMS KIF25 NCAPD3 LIPT2 CCDC34 RAB15 HEBP2 ZIK1 FAM184B HJURP AGO4 KIAA0040 CDK1 MND1 MST1R NUCKS1 IER5L TACC3 CKAP5 KDM1B CD3D E2F1 DYNLL1 H2BC9 SIAH2 POLE RSRP1 KIF22 CACNA1A SETD1B VEZF1 COX8A UNG VAMP1 TMPO PHGDH NCAPH2 ATPSCKMT KAT6A MMP11 AURKA TUBB4B CARHSP1 LIMCH1 PTPN1 TIAM2 KIF14 CD3G TNFRSF10D CYTIP SNX5 TNS1 SMG1 H2AC8 ZYG11B FOXM1 ZNF484 GPR146 RANBP1 FBXO31 CCNG2 CORO6 ASPM CDCA8 INPP5A RFC4 PLCXD1 ID2 CAPN3 TUBB SGO1 HNRNPAB FAIM PRKDC MBNL1 CENPU H2AX
Column: media-2.xlsx-CD34-Unnamed_42
Caption: gene expression profile as identified by the FindAllMarkers function in Seurat (Figure 2C and **Supp. Table 2**)

Genes (217): MIMS2 GSTP1 CA1 ENG CTNNBL1 DSEL EIF4A2 TPM4 RPL10A ZNF180 NT5C3A METTL23 KCNA6 MAST4 RPS5 ALDH1A1 DMPK HSBP1L1 HBG2 LRRC75B TCAF1 MED12L ATF3 TNFRSF14 ANXA4 CENPE HEMGN HPSE TREML1 FHL2 COXFA4 TUBA1A HSPB1 HMGA1 LIMS1 TPR DDAH2 FERMT3 CKAP2L PARVB RANBP1 TIMP3 TMOD1 FOS SMC1A MANF IRAG1 MCM6 CFAP210 VASP RBPMS2 NIPSNAP3B AHSP IFIT1 GATA2 FGFR1OP2 RAP1B CPA3 DHRS3 MKI67 STAP1 VWF GCNT4 ESAM ACTB PRSS57 IL18BP GAL FLI1 GRAMD1C FAM184B ATP6V0A2 DAAM1 RGS10 RAMP1 LRCH2 ADGRG1 DNMT1 CDK2AP1 SHANK3 TRIM23 GFI1B GSN ADCY6 WIPF1 DCHS1 MGLL P2RX1 TESPA1 SELP TPM1 DBN1 DNAAF4 XK TNFSF10 HSD17B11 RPL32 SYNGR4 SMKR1 ITGA4 PF4 TAGLN2 S100A10 AQP3 DIPK1B ACSM3 UBB SQSTM1 LMO2 DLK1 AMD1 PDE3A NDFIP1 ELOVL7 NFKBIA SYPL1 NRGN HSP90AB1 HMGB3 FADS2 TGFB1 RPL10 MMRN1 TULP2 HTR2A SUSD6 TTYH3 GNA15 DSC2 NT5M TUBA4A RGS18 BEX3 MCM3 RPS4X PAPSS2 SERPINE2 ATP2A3 CMTM5 CLU DYNLL1 CAVIN2 PROS1 DBF4B ANK1 TESC MS4A2 SH3RF2 DNAI4 RPL27A ACACB MCM4 PDLIM1 KLHL13 MT-CO1 ANGPT2 ZBTB20 SLC39A3 RAN BIN2 GMPR GP9 TSPAN32 STAC WRN DCTPP1 RNF130 PPBP RPL3 ISG15 NEXN CSF1 TCEAL7 PRKACB INKA1 CCDC97 TLN1 LTBP1 LAT CALD1 TRPC6 MYL12A RACK1 OGN IL37 POFUT1 EEF1A1 CD47 PDE5A MLLT11 CENPX SMARCA1 PIP PLAAT4 RHAG RILPL1 CGNL1 MCM2 DOCK3 LKAAEAR1 GATA1 RNF24 CD82 TGFB1I1 RDM1 FADS3 ITGA2B PRG3 MCM5 USP44 SLC14A1 ACTN1 F13A1 ZBTB16 DNM3 GP1BB CDK6
Column: media-2.xlsx-CD34-Unnamed_46
Caption: gene expression profile as identified by the FindAllMarkers function in Seurat (Figure 2C and **Supp. Table 2**)

Genes (193): BST2 TRAF3IP3 CD164 FLT3 RPL3 PPA1 ZNF879 ZNF16 TCEAL5 DCN ABCD2 LRIG1 SMARCA1 CD2 UBB FAM81A RUNX1 HS3ST1 MYO18A BGLAP PYGM MED13L UGCG PNOC GSTA4 PACSIN1 SH3BP5 CYB5A ITM2C TNFRSF14 LIX1 ERGIC1 TENT4B NGLY1 ZDHHC18 SPCS3 FAM167A TNS1 PTP4A3 TENT5C ITPRIP SOX4 ITGA4 ARHGAP27 MYL12A LGALS1 BICD2 HSPB1 MIF TSC22D1 YPEL5 PLAAT4 TCF7 FYB1 POFUT4 CHST7 ATP6V0A2 IL3RA TOB1 DENND2B ITGB7 FAXDC2 TGFBR3 GUCY1A1 INKA1 CHPF MZB1 RUFY3 NR4A2 BMAL1 IFITM10 RPL10 SH3KBP1 CXXC5 PTGDR SIAH2 TCEAL7 STX3 BTBD3 GSN MT-CO1 ISG15 ZNF503 ACTG1 USP24 SEL1L3 TP53I11 PPIB DYRK3 CASC3 TRIM23 TAMALIN CD81 SLC52A1 HERC6 ZMIZ1 HSP90AB1 RAMP1 AP1S2 CAGE1 ETS1 EPHX1 GJC2 CLNK SLC25A5 VEGFB CTSC BCL2 CRELD2 IFI16 IRF8 ZDHHC1 CORO1A IER3 SKI CAPN3 TULP3 SCN9A C1QBP VAMP8 BTG1 PSMB8 MAPKAPK2 KTI12 CCDC50 VWA3B MYO1E TBKBP1 PPM1J AURKC TTC23L TAGLN2 LSP1 LZTFL1 SNX9 CDK6 ST6GALNAC4 CDK5R1 GNA15 RUNX2 GNB5 PMP22 HMGN5 TCF4 IRF7 FAM184B NEGR1 ENHO LAIR1 RNF150 RAN MANF APEX1 FCGRT MARVELD2 VAMP5 ZNF180 CYB5D2 IL17RE ZCCHC3 TNNI2 SKIL MPZL1 PLAG1 PIK3CD SDC1 HVCN1 UNG RFLNB LITAF ADCY6 PLAC8 PDLIM2 TXN CEP70 GNG5 SELL PIP SEC61B NGFR ATP13A2 MED12L RHOC PPP1R15A PHC3 TSPYL5 TMEM131L CARHSP1 NAGK ARF6 TMEM273 CCL4L1 MICAL1
Column: media-2.xlsx-CD34-Unnamed_50
Caption: gene expression profile as identified by the FindAllMarkers function in Seurat (Figure 2C and **Supp. Table 2**)

Genes (390): PAG1 RAG1 SPIN4 PPP1R37 MBNL1 MT-CYB CD53 HNRNPU MDM2 TSGA10IP BTG2 ARHGAP29 SLC25A5 PPA1 SPRY1 ZNF442 TGFB2 CDC42EP4 DNMT1 ZBTB14 NUCLEOLIN SMARCA4 CRY1 CD3D IL17RE UBE2L5 RAPGEF5 PLK2 MCM3 RRBP1 GJC2 TP73 RPL10 GPR155 ADD3 PJVK CD3G SLC1A5 CTSH SNX2 MAP1A MLXIP DLG5 KCNE3 TRIM22 TLE4 HECA GLS2 PNPLA8 POLA1 E2F1 CCND3 TAF4 RPL3 NBAS ATP10D APPL2 CTDSP2 KEL PSMA7 UST ZC3HC1 PLEKHM1 ZDBF2 ZMIZ1 HES6 GRK2 MMP11 HNRNPA1 DBF4B DBI E2F2 PDLIM2 RACK1 MYLK NCOA7 MEX3C DNTT TBKBP1 TK1 CYFIP2 LIPT2 MED20 GPRASP1 SH3YL1 SNCAIP PDE7B SUCNR1 DPP9 VPS53 PRKACB WASF2 NCK2 RELL1 CAMK1D LEF1 MORC4 BRWD1 SOX4 PARP11 TRAM1 REXO2 NUDT11 METTL23 DNAI4 BOD1L1 CBX4 SPATS2L IER5L APBB2 LRRC24 PELI3 HNRNPA2B1 TRIM59 ARID4B CCNE2 PRKDC CAGE1 GNL1 SMC1A MRC1 CALML6 CHST7 UHRF2 MKI67 CCDC136 PRKCB OTUD1 C1QTNF1 ITPRIP TNFRSF1A TRIM23 DOK4 CDK2AP1 ITM2B DYNC2I2 TCF7L2 SORL1 SQLE FKBP4 PHGDH HNRNPAB RAB9A KIAA0040 DISP1 MLEC SCHIP1 IFIT5 PSIP1 PCMTD1 FYN CARHSP1 ZHX2 MCM10 PAIP2 PCNA BEND5 TMEM131L ORC6 PLIN3 DDIT4 LRCH2 AK1 TMEM156 ID3 RNASEH2B TXNIP ZAP70 CDC20 MND1 TNS1 FLVCR1 MPPED2 MT-ND4 PARP1 PAX5 MCM4 ADI1 SMCO4 TIAM2 PSAT1 DPYSL2 SAMD15 EVL AUTS2 KIF13B AHDC1 GRIN1 CFAP210 CARMIL2 RETREG1 IL7R NOLC1 CBR1 APOL6 CD69 NT5C2 THAP1 MAP7D2 AKT2 CDC6 FAM184B RFLNB SUZ12 GADD45G P2RY8 INPP5A TNK2 TCF7 HR GLCCI1 RABEP2 HHIP CAPN3 AHCYL2 NSD2 SUSD4 ARHGEF7 ATP1B3 SNX25 SEC24B RPA3 NRXN2 BLNK ZFP36L2 WDR76 CD19 LIAT1 MT-ATP8 H1-4 PSME2 CD79B PTP4A3 VPREB1 CORO2A PRKD2 CISH CCDC167 ELFN2 ZDHHC1 HOXA10 GCSAM MIMS2 MYLIP VAMP5 ERGIC1 KAZN ARPP21 ABCG1 NLRC5 AVIL MT-ND5 SMIM14 ITGAD MYO6 HSPD1 HERC6 DMPK SOCS2 GDF11 LPAR6 MGLL HMGN3 CD200 SORBS3 INPP4B CENPX MILR1 PLAAT4 ST3GAL5 PCF11 H6PD DEK BCLAF3 TTC7A DCTPP1 NGLY1 APOD KIF25 HRK IRF1 SYNM RGS9 FRMD6 LRR1 MPP1 MCM2 FAM3B DNAJB13 SERPINI1 FRAT2 LMO1 TCAF1 FAIM MST1R RANBP1 ARHGEF17 LAMC1 PYHIN1 SH3RF1 DPAGT1 PPP1R15B BTBD3 CDKL3 EFHB ABI2 CPAP RNF24 CNIH2 MAVS MT-ND6 ZBTB6 TYW2 TNFRSF21 PLXNA3 ITGA6 WRN HELLS ISG15 HIVEP1 MYB HIP1R RAB40AL TRIM68 AKAP12 TRIP11 FAM219A PLCXD1 DPF1 GALNT10 MYBL2 RIPOR1 CCDC186 POLE MCM6 KCNAB3 SIAH2 ATAD5 SSTR2 MMP28 GNG5 SLC66A3 MCM5 AP4B1 ZNF597 HEXIM2 MT-ND4L DCHS1 ID2 CENPN C2CD2L TRPV2 THSD7A CKAP5 LMO7 UACA MZB1 RAG2 PSD3 CHST15 PTGDR VPREB3 CD81 GNB5 PPM1N PLCG1 SMG1 ZBTB21 VEGFB KCNG2 FBXO31 MT-CO1 B3GAT2 C1QBP ZNF329 YPEL1 LIMCH1 ETV2 H2BC11 TRAF3IP2 CMTM6 PHYH UHRF1 SLC35E3 GNG11 SMC3 ADGRL2 MCM7 CENPU RAN
Column: media-2.xlsx-CD34-Unnamed_54
Caption: gene expression profile as identified by the FindAllMarkers function in Seurat (Figure 2C and **Supp. Table 2**)

Genes (87): PPA1 MPO RPS23 VWA3B ARL2BP P4HB BCL2L11 PROM1 NCOA4 CD33 RPL18 MT1M NDUFB9 PPIB MT-ND2 ZC3HC1 SIAE SYTL2 FAM107B PDIA4 PRTN3 ANPEP C1QBP MRPL33 BEX3 MRPL23 UNC79 CAV2 EEF1B2 SERPINB1 ANXA3 SRGN CTSG SYNGR1 RPLP0 BEX1 RPL28 RPL32 RASSF2 ATAD2 RPS7 CALML6 SEC61B AZU1 MYBL1 RPL12 ALOX12 RPL10 RPLP1 PLA2G6 MT-CO2 ELANE RPS4X RPL7A CYP39A1 TEKT2 SLC2A5 PLCB1 ELF1 AKR1B1 PRG3 CLEC11A CAVIN1 PDIA6 SDF2L1 HOMER3 RAB44 NUCB2 TYW2 FKBP2 RNASE10 VAMP8 MIF MLEC MNMIP1 RPS12 CST7 MS4A3 ALAS1 CEP290 GSTP1 CMA1 MGST1 AKT2 IFI27L1 RPL22L1 KIF13B
Column: media-2.xlsx-CD34-Unnamed_58
Caption: gene expression profile as identified by the FindAllMarkers function in Seurat (Figure 2C and **Supp. Table 2**)

Genes (178): CCNA2 KNL1 NDFIP1 NID1 ZYG11B RBM47 TRAF3IP3 SOX4 CTHRC1 CIMAP1B SHCBP1 HMGB3 FAR1 LACTB ASAP1 INTS6 HOXA10 ACTR2 HEXIM1 CKAP5 LTB4R NUF2 ZBTB7B CEP350 PLD3 TMEM71 CAVIN3 CDCA8 HNRNPA2B1 PDE5A IRF5 PLEC CDC20 RDH5 KIF22 ENTPD1 LYZ RHEX PIK3CD MT1M PRC1 CDC25C CSF2RA TUBA4A KIF18B SLC16A3 EIF3A CORO2A TIFAB CCNB1 KPNA2 ACTR3 HP1BP3 RAB44 PIF1 DYNLL1 KIF15 SFPQ GIMAP7 TOP2A TACC3 KEL TMEM123 JPT1 CNTRL PPP1R9B CENPF PRSS57 RAN HJURP TRIM68 TXN TTC23L NFE2L2 FGL2 AURKA SAMHD1 ITPRIP DBF4 PCF11 PRR11 SETD1B MKI67 CASC3 DEPDC1 TUBB4B GPR141 MLEC HMMR ANP32E ZNF503 HCK ANXA4 IFI16 GTSE1 FANCI PTTG1 NCAPG GPR84 ECT2 TRIM59 KIF20B SYPL1 CEP70 EPHB3 NNAT RAD21 PLK1 WIPF2 CD47 CD63 ZNF16 SLC39A3 CD82 CCNB2 NCAPD2 HNRNPA1 DLGAP5 PBX4 CTSG CTNNBL1 STAC3 CORO1A LMO2 CCNG2 NFE2 ACTB CENPE KTN1 CALM1 ANXA2 RNASE10 HDAC7 CKAP4 KIFC1 SPAG5 BUB3 RALGPS1 LCP1 CALM3 MFSD1 CD40LG CALM2 TUBA1C ITSN1 CAPG PIMREG EAF2 SGO1 TPX2 TAL2 ARL2BP ARHGEF39 BAALC DBN1 LBR MLLT11 ANGPT2 HSBP1 KIF4A FKBP2 ASPM UBALD2 GBA1 PITPNM1 KIF20A CATIP AP1S2 SERPINB10 CAPN2 H2AZ2 DEPDC1B RGS19 CAP1 KIF18A MNDA ADCY7 OAZ1
Column: media-2.xlsx-CD34-Unnamed_62
Caption: gene expression profile as identified by the FindAllMarkers function in Seurat (Figure 2C and **Supp. Table 2**)

Genes (128): MT-ND1 ZNF44 LRP3 CYB5D2 PRSS57 ZBTB37 CPA3 FRMD6 ATP9A RIPK2 EGR1 LRCH4 MS4A2 RPL12 SLC40A1 WIPF2 P2RY14 GSE1 UBA7 BAZ2B SAT1 PIK3R1 CPVL LPCAT2 MS4A3 CD82 P4HB RAB44 IFIT1 HYAL3 RAB40AL LRRC75B ALOX15 RNF130 ZNF677 GATA2 EEF1A1 CMA1 FNDC3B RHEX AMD1 ZNF484 PRG3 RUNX1 DYNLL1 SNX9 CACNA1F ARHGEF12 PCED1A MAVS VAT1 HSD17B11 RACK1 RPL3 RPS4X CD84 SUCO USP24 CEBPE ZNF521 RTN2 RREB1 MLEC RPL28 RGS2 GRID2 DHRS3 RPLP1 VPS13C TRAF3IP3 RPL18 PROM1 TENT5C CDKN1C OGN RPS23 SLC39A3 PPP1R37 NDUFB9 FGFR1OP2 SLC43A3 LRCH2 RNASE10 ITM2B MLLT3 PNPLA8 CAGE1 OSBPL10 RPLP0 SRGN YPEL5 NCOA4 CTNNBL1 COX7A1 NFE2 CRELD2 TSPYL2 MT-ND2 DPP4 AFF2 CLU NFKBIZ CITED2 TENT5A FAM107B ANXA4 SLC35F3 RPL32 ELF1 RPL10 ASAH1 SUSD6 NNAT VPS8 PAPSS1 WIPF1 CA5A ERN1 SLC38A8 IKZF2 RPL10A ID1 CSF1 LRRC75A PSTPIP2 STXBP5 RPS5 ANGPT2
Column: media-2.xlsx-CD34-Unnamed_66
Caption: gene expression profile as identified by the FindAllMarkers function in Seurat (Figure 2C and **Supp. Table 2**)

Genes (9): C9 C4A C2 C5 C3 C7 C12orf57 SUPT20H C6
Column: media-4.xlsx-BM_supp_table_5-group_name
Caption: we defined based on gene scores of canonical lineage markers (Supp. Figures 5A–C and **Supp. Table 4**)

Genes (92): CARD11 NFKBIA CSNK2B CARD14 IKBKB CCL4 CFLAR TICAM1 IL1R1 TRIM25 CARD10 TAB3 PIAS4 TNFSF13B TICAM2 LTA TAB1 CD14 CSNK2A3 PLCG1 LY96 CCL4L2 BLNK TRAF2 TNFSF11 BCL2A1 LAT TAB2 CCL19 CCL13 ICAM1 RIPK1 NFKB2 IRAK1 UBE2I RIGI BTK CD40 MYD88 BCL2L1 RELA PLAU MALT1 RELB CD40LG TRAF1 CSNK2A1 VCAM1 MAP3K7 TNFAIP3 BIRC3 IRAK4 CXCL12 TNF TRADD CSNK2A2 PLCG2 XIAP ERC1 LBP LYN BIRC2 TLR4 BCL10 TRAF5 PTGS2 ATM TNFRSF11A TRAF6 PARP1 TNFRSF1A SYK CXCL8 IL1B PIDD1 MAP3K14 TNFRSF13C PRKCB CCL21 LCK BCL2 IKBKG GADD45B CXCL2 CHUK LTB LTBR PRKCQ TNFSF14 TIRAP TRAF3 NFKB1
Column: media-3.xlsx-Sheet1-Supplementary_Table_3
Caption: signaling pathways were also increased within the intermediate cluster with CHD (Figure 2H and **Supp. Table 3**)

Genes (287): IL27RA TNFRSF4 LEP IL36G IL13RA2 GH2 CERS1 CCL15 IL36RN IL22 BMP15 ACKR4 IL1A IFNA4 IL1B IFNA8 CXCL16 IL21R TNFRSF10A BMP3 IL17C EDA CXCR6 IL18R1 THPO CRLF2 GDF7 OSMR CCR6 IFNE IL3 XCR1 IL1RN ACVR1C CCL22 IFNA16 CCL21 NGF CXCL2 IL12RB2 FAS IL23R IFNL2 CCL17 CCR1 CCL16 BMP8A CCL4 EPOR GDF6 TGFB3 TNFRSF11A ACVR2A IL5RA CCL5 TNFSF12 XCL2 CCL2 LIFR CCL13 IL21 IL16 BMP6 IL33 IL19 CXCL5 ACVRL1 CXCL11 TGFBR2 PRL IL15RA CCL19 INHBB CCR9 CXCL3 IL6 TNFRSF21 IL10RB CXCL9 PF4 GHR IL10 AMH TNFRSF1B IL17RE IL11 CXCR4 OSM IL17RC IL22RA1 INHBA CTF1 TNFSF11 IL11RA TNFSF9 TGFB1 IFNA10 IL1R1 INHBE CCR4 IL36R ACVR1 IL13 IFNK TNFSF13B IL15 IFNAR1 CXCL17 TNFSF10 CCL25 IL31 IFNA6 BMP2 IL23A MSTN IFNB1 BMPR1A IL17B IFNGR2 GDF10 IL33R LEPR TGFBR1 LTBR PPBP IFNW1 GDF11 CSF1R CXCR3 CLCF1 ACVR2B NODAL IFNLR1 MPL TNFRSF6B TNFRSF10C IL4R CCR10 IL26 CXCL14 TNFRSF14 TNFSF15 IL18 CSF2RA IL7R TNFSF18 GH1 NGFR BMP7 XCL1 CXCL6 CD40 IL4 CSH1 EDAR CCR3 GDF3 IL31RA TNFRSF1A IFNL1 IL12RB1 CXCL13 TNFSF14 TNFSF4 IL1RAP IL20RA TNFRSF18 EDA2R TNFRSF19 IL6ST TNFRSF17 TSLP CCL24 CCL20 RELT GDF2 TNFRSF10B IL25 IL27 TNFRSF9 TNFRSF13C BMP8B BMP4 IL13RA1 CXCR2 GDF15 CXCR1 CSF3 INHA CD4 IFNA17 ACVR1B CSH2 CXCL12 IL17D IL3RA CCR2 IL12A IL34 TNF IL2RA BMPR1B CXCL8 CXCL10 CXCR5 TNFSF8 CCL11 IFNA21 IL1R2 CCL27 IL5 IL32 IL38 CCL14 EPO IL36A CNTFR TNFRSF10D PF4V1 IL9 CCL18 IFNGR1 TNFRSF11B IL24 IL36B INHBC CSF2RB FASLG CXCL1 IL18RAP CCR8 CX3CR1 IL6R TNFRSF12A IFNA2 CD40LG IL17RA IFNAR2 LIF IFNA7 LTA CCR5 LTB TGFB2 IFNA13 GDF5 IL7 CCL3 AMHR2 TNFRSF8 CCL3L3 IL20RB CCR7 CSF2 CCL23 IFNA1 IL12B CX3CL1 CCL4L2 IFNL3 CCL1 IL20 CCL7 BMP5 IL2RG IL2 IFNA5 IL10RA BMPR2 BMP10 CCL26 IL17F IL9R CNTF IFNA14 IL17A CCL8 CD70 TNFSF13 CSF3R GDF9 IL17RB TNFRSF13B PRLR CSF1 ACKR3 CCL28
Column: media-3.xlsx-Sheet1-Unnamed_1
Caption: signaling pathways were also increased within the intermediate cluster with CHD (Figure 2H and **Supp. Table 3**)

Genes (442): SNCA AGAP3 HBA1 ADNP2 NR4A3 HMOX1 ATP2A2 HSPA1A MEAK7 PDCD10 GPX6 TREX1 NCF4 SESN2 NOL3 TRPA1 NCF2 APP PLK3 MACROH2A1 MICB CAT STAT1 HSPA1B KPNA4 ERCC2 RHOB MBL2 DHFR HNRNPM GSS ERCC6L2 TRAP1 CAPN2 PXDNL TLR4 KLF2 PRR5L GPR37L1 PYCR2 MAPK1 ADAM9 AQP1 CYP1B1 SELENOK NDUFS8 PARP1 SOD3 PDGFRA AKR1C3 GPX1 PRKAA2 AIF1 PRDX4 REST TP53INP1 SOD1 APOE TAT VNN1 TLDC2 SMPD3 ATG7 NDUFA12 PYROXD1 PAWR PTPRK CCR7 SESN3 XRCC1 PRODH C19orf12 PRNP HBB PRDX2 FXN MT-ND1 PRDX5 PDK2 STX4 STX2 ARNT G6PD UCN JUN PAX2 MGST1 MSRA FBXW7 NME5 ALS2 GSKIP PSEN1 NOX1 STAT6 SRC PTK2B SP1 PENK CRK ZNF277 NUDT1 LIAS PPARGC1B PRDX1 FBLN5 BRF2 CPEB2 PDE8A NDUFA6 HIF1A OXSR1 ERCC8 TOR1A ANGPTL7 ANXA1 ECT2 TRPM2 APTX TRA2B KRT1 MAPKAP1 APOA4 GCLC GPX8 ACOX2 PXN TNFAIP3 PNKP TPO DHCR24 PRKAA1 UBE3A CDK1 OXR1 FOS HGF PNPT1 CHD6 FUT8 ABCD1 GLRX2 GGT7 SIRT1 NEIL1 MPV17 PSAP SELENOS MAPK3 NFE2L2 PRKRA DUSP1 SUMO4 KDM6B PSIP1 MYB TPM1 SESN1 CRYAB PARK7 GPX4 STAR ETFDH PDK1 SLC7A11 GPX7 MCL1 NUDT15 TBC1D24 PON2 GUCY1B1 HAO1 GPR37 BCL2 ARG1 HTRA2 WNT1 MAP1LC3A IL10 DPEP1 EZH2 HSPD1 CD36 PTPRN PTGS2 ATRN MDM2 STC2 RBPMS VRK2 CHUK DUOX2 FKBP1B HSPB1 ERCC6 ABCC2 PPP2CB EIF2S1 SLC23A2 NAPRT BMAL1 ERCC1 TXNIP MTR GJB2 ENDOG LANCL1 PPP5C TNF TLR6 NCF1 MELK RGN PINK1 KCNC2 CST3 FER ALOX5 SIRPA NR4A2 ANKZF1 IDH1 RACK1 CD38 MT-CO1 NCOA7 RIPK3 CASP3 MSRB2 PRKN DNM2 NOS3 COL1A1 OSER1 SCARA3 RIPK1 CTNNB1 MET MMP14 PDGFD EGLN1 ADIPOQ CYBA SDC1 OGG1 PTGS1 WRN STOX1 PDLIM1 PYCR1 FYN PDGFRB MAPK9 RELA PSMB5 FOXO3 HYAL1 APOD DGKK BMP7 NONO MAPT ETV5 HSF1 IL6 BAD GCLM SZT2 IPCEF1 SIRT2 PLA2R1 ABL1 SLC8A1 IL18RAP AIFM1 STK26 CAMKK2 ZNF622 LCN2 FGF8 LDHA CYCS CYGB MCTP1 KCNA5 CBX8 MB PRDX3 FANCD2 MGAT3 CHRNA4 ATOX1 PAGE4 ALDH3B1 BAG5 HP MT3 SFPQ MMP3 SOD2 MTF1 CA3 STAU1 TXNRD1 ERO1A ARL6IP5 ATP7A SLC1A1 MAPK8 GSTP1 ROMO1 TMEM161A COA8 PXDN XPA HDAC2 SIN3A AKT1 SLC25A24 PRKCD GSR LRRK2 DIABLO BTK KEAP1 ERCC3 TXN GPX5 CYP2E1 CCNA2 PPIF CDK2 FOXO1 INS GATA4 TP53 VKORC1L1 NDUFS2 SIGMAR1 LPO ZNF580 MT-ND5 NDUFB4 GPX2 NOX5 NUDT2 PPP1R15B PCNA MMP9 RBM11 NOX4 RGS14 FOSL1 MYEF2 FZD1 SCGB1A1 DUOX1 PRDX6 ADA RWDD1 BAK1 SELENOP ZC3H12A MT-ND6 CYBB HMOX2 FANCC ANKRD2 AIFM2 DHRS2 MSRB3 S100A7 SELENON NET1 PKD2 HYAL2 IMPACT MMP2 PML STK24 PRKD1 TSC1 NFE2L1 FBXO7 KLF4 GCH1 EDN1 EPX PPARGC1A NME8 FABP1 AREG SETX RRM2B ADPRS RNF112 UCP3 LONP1 NQO1 PCGF2 CFLAR ALAD STK25 APEX1 PLEKHA1 NME2 CRYGD MAP3K5 TXN2 UBQLN1 CCL19 RAD52 DAPK1 MAPK7 RPS3 MT-ND3 SRXN1 SPHK1 HBA2 GPX3 ATP13A2 MAPK13 AXL ATF4 UCP1 SGK2 ETS1 HNRNPD MPO TRAF2 TXNRD2 SIRT3 HDAC6 BNIP3 JAK2 EEF2 CCS EGFR WNT16 EPAS1 P4HB TRPC6
Column: media-3.xlsx-Sheet1-Unnamed_2
Caption: signaling pathways were also increased within the intermediate cluster with CHD (Figure 2H and **Supp. Table 3**)

Paper: PMC10081177 (part 3 of 4)
